Gene lists read by software from the paper's tables and supplementary files (Rummagene). Names were converted to human gene symbols, whatever the organism studied; row order is not kept.

Genes (7): ADAM17 ILKAP ITGA2 ITGA2B ITGAV ITGAX ITGB2
Column: Data_Sheet_1.docx-1-Gene_Symbol
Caption: imputation on the procured abundances. Metaboanalyst was used for visualization of the heatmaps (18). (**Supplementary Figure 1**)  Click here for additional data file

Genes (69): ABI1 ACAN ANXA1 ANXA2 ARFIP1 BGN CADM3 CAPG CAPZA1 CAPZB CD47 CDH1 CLIC1 CNOT12 COL14A1 COL16A1 COL18A1 COL4A4 COL6A2 CTTN DDX6 EEF1D EEF2 EIF4G1 EIF4H EPHA2 EPS15 EPS15L1 EPS8L2 EZR FBLN1 FLOT2 FMNL2 HDLBP HSPG2 ITGAM ITGB4 LAMA5 LAMB2 LUM MACF1 MATN4 MMP2 NCAN NDRG1 NOP56 OLA1 PAICS PCBP1 PPL PXDN RANBP1 RANGAP1 SEPTIN9 SERBP1 SH3GLB1 SNX1 SPTBN1 TES THBS1 TJP1 TLN1 TMOD3 TNC TRIM25 TWF2 USO1 VAPA ZC3HAV1
Column: Table_4.xlsx-cell-cell_adherens_junction-cell-cell_adherens_junction
Caption: Click here for additional data file

Genes (1064): AAK1 ABCC4 ABCF1 ABHD16A ABI1 ABI3BP ABLIM1 ABLIM3 ACACA ACBD3 ACIN1 ACSS2 ACTA2 ACTB ACTC1 ADAM17 ADAM22 ADAR ADCY2 ADCY6 ADD1 ADD2 ADD3 ADGRA2 AFAP1 AFAP1L1 AFDN AFF4 AFG3L2 AFTPH AGFG1 AGL AHCTF1 AHCYL2 AHNAK AHNAK2 AHSG AIF1 AKAP1 AKAP11 AKAP12 AKAP13 AKAP17A AKAP9 AKT1S1 ALB ALDOA ALG3 ALPL ALS2 ALX4 AMPD2 ANAPC1 ANK1 ANK2 ANKIB1 ANKRD17 ANKRD35 ANO6 ANXA2 AP1B1 AP3B1 AP3D1 APBB1IP APOL1 APP ARAF ARFGAP2 ARFGEF2 ARGLU1 ARHGAP1 ARHGAP17 ARHGAP21 ARHGAP29 ARHGAP30 ARHGAP31 ARHGAP35 ARHGAP5 ARHGAP6 ARHGAP9 ARHGEF11 ARHGEF12 ARHGEF17 ARHGEF2 ARHGEF6 ARHGEF7 ARID1A ARL6IP4 ARMC10 ARMCX3 ARRB1 ASMTL ATF2 ATG9A ATL1 ATP2A2 ATP2B4 ATP8B3 ATRX BAD BAG3 BASP1 BAZ1B BCAS3 BCKDK BCL10 BCL7C BCL9L BCLAF1 BET1 BIN1 BIVM-ERCC5 BLOC1S3 BLTP3B BNIP2 BNIP3L BRAF BRD3 BZW2 C11orf58 C1orf35 C9orf78 CAAP1 CACNB2 CAD CALCRL CALD1 CALU CAMK2D CAMKV CANX CAP1 CARHSP1 CASC3 CASK CASKIN2 CAST CAVIN1 CAVIN2 CAVIN3 CCDC6 CCDC86 CCDC88A CCDC9 CCDC9B CCNL1 CCNY CCNYL1 CCT7 CD276 CD2BP2 CD99 CDAN1 CDC42BPB CDC42EP1 CDC42EP4 CDH10 CDK11B CDK12 CDK13 CDR2 CDS2 CENPA CEP170B CEP68 CERT1 CETN2 CGNL1 CHAMP1 CHD3 CHGA CHGB CHI3L1 CHMP2B CHPF2 CHRAC1 CIC CKAP4 CLASP1 CLASP2 CLASRP CLDN11 CLIC6 CLIP1 CLIP2 CLNS1A CLU CMTR1 CNOT12 COL16A1 COL17A1 COL1A1 COL1A2 COL3A1 COPA COPB2 CPNE3 CREBBP CRIP2 CRK CROCC CRTC2 CSRP1 CSTF3 CTNNA1 CTNNA2 CTNNB1 CTNND1 CTPS1 CTR9 CTTN CUL4A CUL4B CYB5R1 CYBRD1 DAAM2 DAB2 DACT3 DBN1 DBNL DCAF6 DCLK1 DDB2 DDX21 DDX51 DDX54 DEK DENND4A DENND4C DHCR7 DIDO1 DIP2B DISP2 DKC1 DMAP1 DMD DMTN DMXL2 DNAJC17 DNAJC5 DNPH1 DOCK1 DOCK2 DOCK4 DOCK7 DOCK9 DOK3 DPYSL2 DPYSL3 DSG2 DSP DTD1 DYNC1I2 DYNC1LI1 DYRK1A EBAG9 ECM2 EDC4 EEF1B2 EEF1D EEF2 EFNB1 EIF2A EIF3C EIF3G EIF4B EIF4G1 EIF4G2 EIF4G3 EIF5B ELF4 EMD EMILIN3 EML4 ENPP6 EP300 EPB41 EPB41L1 EPB41L2 EPB41L3 EPHB2 EPN1 EPN2 EPN3 EPPK1 EPRS1 EPS15 EPS8 ERBB2 ESYT2 EVA1B EVL EXOC4 EXOC7 EYA1 EYA2 F13A1 FAM110B FAM114A2 FAM117A FAM120A FAM169A FAM234A FARP1 FBL FBN1 FCER1G FCHO2 FGA FHOD1 FIP1L1 FKBP15 FKBP5 FLCN FLG2 FLII FLNA FLNB FLNC FMN2 FMNL1 FMNL2 FMNL3 FNBP1 FNBP4 FNTA FOXC2 FOXK1 FUNDC2 FXYD1 FYN G3BP1 G3BP2 GAA GAB2 GAP43 GAPDH GAPVD1 GATAD2A GBF1 GCFC2 GFPT1 GIGYF2 GIT1 GLCE GLI1 GLYR1 GNG12 GNL1 GNPAT GOLGA4 GOLGA5 GP1BB GPAT3 GPATCH8 GPRC5C GPS1 GPSM1 GPSM3 GRAMD2B GSE1 GSK3A GSK3B GTF2I GTF3C1 GUCY1A1 GYS1 H1-2 H1-4 H1-5 HACD3 HARS2 HBA1 HBB HCFC1 HDAC1 HDAC2 HDAC4 HDAC7 HDGF HDGFL2 HECTD4 HECW2 HEPACAM HIC1 HIRIP3 HLA-A HMG20A HMGA1 HMGA2 HMGN1 HMGN3 HMGN4 HNRNPA0 HNRNPA1 HNRNPA3 HNRNPC HNRNPD HNRNPH1 HNRNPH2 HNRNPK HNRNPUL2 HOMER3 HOXC10 HOXC9 HP1BP3 HS1BP3 HSF1 HSP90AA1 HSP90AB1 HSPB1 HSPB6 HSPD1 HSPG2 HSPH1 HTATSF1 HTT HUWE1 IDH3A IGF2R ILF3 INTS1 IQSEC1 IRAG2 IRF2BP1 IRF2BP2 IRF2BPL ITGA5 ITGB7 ITIH2 ITPKB ITPR3 ITPRID2 ITSN1 ITSN2 IWS1 JAM2 JCAD JPT1 JUP KANK1 KANK2 KANK3 KAT7 KBTBD11 KCNMA1 KCTD12 KDM1B KHDRBS1 KHSRP KIAA1191 KIAA1210 KIAA1217 KIAA1671 KIAA1755 KIF13A KIF21A KLC1 KLC4 KLF2 KLF3 KMT2A KMT2D KNG1 KPNA3 KRI1 KRT13 KRT8 KTN1 LAMA3 LAMTOR5 LARP1 LARP7 LASP1 LCP1 LEMD2 LEMD3 LEO1 LIMA1 LIMCH1 LMNA LMNB2 LMO7 LNPEP LPAR1 LRRC47 LRRC8A LRRFIP2 LSM14A LSP1 LSR LTBP4 LUC7L LUZP1 LYSMD2 LYST MACF1 MAGED2 MAN1C1 MAP1A MAP1B MAP1S MAP2 MAP2K2 MAP3K7 MAP4 MAP7D1 MAPT MARCKS MARCKSL1 MARK2 MAST4 MATR3 MAVS MCF2L MCM2 MCM3 MCMBP MCRS1 MDC1 MECP2 MEF2C MEOX2 MIA2 MIDEAS MMUT MOGS MON1A MPHOSPH8 MPRIP MPZL1 MRC2 MTDH MTFR1L MTMR3 MTMR7 MVP MXRA7 MYCBP2 MYEF2 MYH10 MYH11 MYH9 MYLK MYO18A MYO5B MYO9B NAA38 NAB1 NAB2 NACA NAGK NAV1 NBAS NBEA NCAM1 NCK1 NCOA5 NCOA7 NCOR1 NCOR2 NDRG1 NDRG2 NDRG3 NEDD4L NEFM NEK9 NELFB NELFE NES NF1 NFATC4 NFIB NFIX NGFR NHERF1 NHS NHSL1 NHSL2 NHSL3 NIBAN2 NIPBL NKX2-4 NOC2L NOLC1 NOP56 NOP58 NPM1 NR2C2 NRBP1 NRDC NRIP1 NSFL1C NUCB1 NUCKS1 NUFIP2 NUMA1 NUMBL NUP155 NUP214 NUP88 NUP98 OGFR OLA1 OLFML2A OPTN ORC3 OSBP OSBPL5 OSMR OTUD7B OXTR P4HA2 PABIR1 PABPC4 PAG1 PAK4 PALLD PALM PALM2AKAP2 PAM PANK2 PARD3 PARD3B PARN PARP4 PARVA PATJ PATL1 PAXBP1 PAXX PBDC1 PCDH19 PCGF6 PCM1 PCNP PCYT1A PDAP1 PDCD4 PDE4D PDE8A PDHA1 PDHX PDIA6 PDLIM2 PDLIM4 PDPK1 PDS5B PDZD2 PDZRN3 PEA15 PEBP1 PELP1 PGK1 PGM5 PGR PGRMC1 PGRMC2 PHACTR4 PHC3 PHF2 PHIP PHKA2 PHLDB1 PHLDB2 PHRF1 PI4K2A PI4KB PIAS1 PIEZO1 PIK3C2A PKD2 PKM PKN2 PKP2 PKP4 PLA2G4A PLCB2 PLCD3 PLEC PLEKHA2 PLEKHA4 PLEKHA6 PLEKHH2 PLEKHO2 PLXDC2 PLXNC1 PML PNKP PNN PNPLA6 POGZ POLDIP3 POLR2A POTEJ PPAN-P2RY11 PPFIA2 PPFIBP1 PPHLN1 PPIG PPIP5K2 PPM1H PPME1 PPP1CC PPP1R12A PPP1R12B PPP1R12C PPP1R14A PPP1R1B PPP1R2 PPP1R7 PPP1R9B PRAM1 PRCC PRG4 PRKAB1 PRKACA PRKACB PRKAR1A PRKAR2A PRKAR2B PRKD1 PRKD2 PRKRA PRP4K PRPF38B PRPF40A PRRC2B PSD4 PSIP1 PSMA3 PSMD2 PTBP1 PTDSS2 PTGES3 PTPN12 PTPN13 PTPN14 PTPRC PTPRU PUM2 PURA PURB PXN QSOX2 RAB11FIP1 RAB11FIP5 RAB3GAP1 RAB3IL1 RAB4B RABGAP1 RAD23A RAD23B RAI14 RALGAPA1 RALGAPA2 RALY RANBP2 RANBP3 RAP1GDS1 RBM10 RBM12 RBM12B RBM14 RBM15 RBM15B RBM17 RBM25 RBM33 RBM34 RBM39 RBM5 RBM8A RBMX RBMX2 RBMXL1 RBSN RCC1 RCOR3 RCSD1 REEP1 RELCH REPS1 RETREG2 RIPOR2 RMDN3 RNASEH1 RNF20 ROCK2 RPL23A RPL9 RPLP1 RPLP2 RPS3 RPS6 RPS6KA3 RPS6KA4 RPS6KA6 RSF1 RSL1D1 RSRC2 RTF1 RTN4 RUNX1T1 S100A13 SACK1H SACS SAFB SAMD4A SASH1 SCAF1 SCAF11 SCAF8 SCARF2 SCG2 SCRIB SDAD1 SDF4 SEC14L2 SEC22B SEC31A SEC61B SEC62 SERBP1 SERINC1 SERPINC1 SETD1A SF1 SF3A1 SGK3 SGPP1 SGTA SH2D4A SH3BP4 SH3KBP1 SH3PXD2A SHROOM3 SIK2 SIN3A SIPA1 SIPA1L1 SKIC2 SLC12A2 SLC12A4 SLC12A7 SLC16A1 SLC20A2 SLC23A2 SLC26A2 SLC27A3 SLC35H1 SLC38A10 SLC39A7 SLC43A2 SLC4A1 SLC4A10 SLC4A2 SLC4A4 SLC66A2 SLC6A13 SLC7A2 SLC8A2 SLC9A1 SLK SLTM SMAP2 SMARCA2 SMARCA4 SMARCC1 SMARCC2 SMC3 SMCHD1 SMIM1 SND1 SNIP1 SNRNP200 SNRPA SNTB2 SNX17 SNX2 SNX24 SON SORBS1 SORBS2 SORBS3 SP100 SP110 SP3 SPAG9 SPEN SPTAN1 SPTB SPTBN1 SQSTM1 SRC SRP72 SRRM1 SRRM2 SRRT SRSF1 SRSF10 SRSF11 SRSF2 SRSF3 SRSF5 SRSF6 SRSF7 SRSF9 SSB SSH3 SSR3 SSRP1 STAT5A STAT5B STIM1 STK10 STK11 STK11IP STK4 STMN1 STOML2 STRIP1 STT3B STUB1 STX4 STX7 SUB1 SUDS3 SUSD5 SVIL SYNE1 SYNJ1 SYNM SYNPO SYNPO2 SYNRG SZRD1 TAF6 TAGLN2 TASOR2 TBC1D15 TBC1D22A TBC1D2B TCEA1 TCEAL3 TCEAL5 TCF12 TCF3 TCOF1 TERF2IP TEX2 TFE3 TGFB1I1 TGFBI TGM1 TGOLN2 THRAP3 THUMPD1 TJAP1 TJP1 TJP2 TLE2 TLE3 TLN2 TMEM100 TMEM230 TMEM87A TMF1 TMPO TMX1 TNS1 TNS2 TNS3 TNXB TOB1 TOE1 TOM1 TOP1MT TOP2A TOP2B TOR1AIP1 TP53BP1 TP53I11 TPD52L2 TPI1 TPMT TRA2A TRA2B TRAFD1 TRIM2 TRIM28 TRIO TRIP11 TRIP12 TSC2 TSC22D3 TSLIG2 TTC28 TTLL12 TUBA1A TUBA1C TXLNA U2AF2 UBAP2L UBE2E2 UBE2J1 UBE2O UBR4 UFD1 UHRF2 USP24 USP39 USP8 UTP18 VAMP1 VAMP3 VAMP4 VAPB VCAN VCL VGF VIM VIPAS39 VPS4B WAPL WDR20 WDR26 WDR44 WDR77 WNK1 WRNIP1 WWC3 WWTR1 XPC XPO6 XRCC1 XRN2 YAP1 YBX1 YBX3 YTHDC1 YWHAH ZBTB7A ZC3H13 ZC3H14 ZC3H18 ZC3H4 ZC3HAV1 ZCCHC3 ZDHHC5 ZFP91 ZFR ZFYVE19 ZHX3 ZKSCAN1 ZMYND8 ZNF185 ZNF22 ZNF326 ZNF423 ZNF652 ZNF687 ZRANB2 ZYX
Column: Table_4.xlsx-cell-cell_adherens_junction-Unnamed_2; Table_4.xlsx-Comparison-Unnamed_2; Table_4.xlsx-Comparison-Unnamed_7; Table_4.xlsx-Comparison-Unnamed_11; Table_5.xlsx-Comparison_Protein-Unnamed_2
Caption: Click here for additional data file

Genes (74): ABI1 ACTB ALDH2 ANXA1 ANXA2 ANXA5 ARFIP1 ATP5F1B CAPG CAPZA1 CAPZB CDH1 CLIC1 CNOT12 CTTN DDX6 EEF1A1 EEF1D EEF2 EIF4G1 EIF4H ENO1 EPHA2 EPS15 EPS15L1 EPS8L2 EZR FMNL2 GAPDH GSN GSTP1 H4C9 HBB HDLBP HNRNPU HSP90AA1 HSPA5 HSPA8 HSPB1 KRT1 LMNA MACF1 NDRG1 NOP56 OLA1 PAICS PCBP1 PGK1 PKM PLEC PPL PRDX2 PRDX6 RANBP1 RANGAP1 RPS27A SERBP1 SH3GLB1 SNX1 SPTBN1 TES TF TJP1 TLN1 TMOD3 TPI1 TRIM25 TUBB TWF2 UBA1 USO1 VAPA VIM ZC3HAV1
Column: Table_4.xlsx-cell-cell_adherens_junction-Unnamed_6
Caption: Click here for additional data file

Genes (48): ABI1 ANXA1 ANXA2 ARFIP1 CADM3 CAPG CAPZA1 CAPZB CDH1 CLIC1 CNOT12 CTTN DDX6 EEF1D EEF2 EIF4G1 EIF4H EPHA2 EPS15 EPS15L1 EPS8L2 EZR FLOT2 FMNL2 HDLBP MACF1 NDRG1 NOP56 OLA1 PAICS PCBP1 PPL RANBP1 RANGAP1 SEPTIN9 SERBP1 SH3GLB1 SNX1 SPTBN1 TES TJP1 TLN1 TMOD3 TRIM25 TWF2 USO1 VAPA ZC3HAV1
Column: Table_4.xlsx-cell-cell_adherens_junction-Unnamed_8; Table_4.xlsx-cell-cell_adherens_junction-Unnamed_12; Table_4.xlsx-Matrix-Cell-Cell_Adhesion
Caption: Click here for additional data file

Genes (25): ACAN C4A CCDC158 CFD COL12A1 COL14A1 COPS8 DPP6 EIF2S2 EIF4G1 FUS GLG1 GPRC5C MB MRC2 MRPS9 NDRG1 NTM PPL PRKAR1A PXN RBM17 SEC24C SOD3 TM9SF1
Column: Table_4.xlsx-cell-cell_adherens_junction-Unnamed_10
Caption: Click here for additional data file

Genes (86): AARS1 ABAT ABCB6 ABCF2 ABHD10 ACADSB ACBD3 ACO2 ACYP2 AFG3L2 AIFM1 ALDH1L1 ANXA6 ATP5F1D BCAT1 BCKDK CAT CHCHD6 CKMT1B CLIC1 CLTC COX4I1 CS CYC1 CYCS DCPS DDX6 DNAJA3 DNAJC5 DNM1L ELAC2 FKBP4 GOLPH3 GSTP1 HACD3 HEBP2 HK1 IDH2 IVD LRPPRC LYPLA1 MAPK3 ME2 MMP2 MMUT MPC2 MRPL1 MRPS27 MRPS31 MRPS9 MTCH2 MYG1 NAXE NDUFS1 NDUFS2 NDUFS5 NFKB1 NMT1 NNT OGDH PARP1 PC PCCB PPL PPP3CA PRXL2A PTPMT1 RAB32 RANBP2 SCCPDH SDHC SH3GLB1 SIRT5 SLC25A3 SLC25A6 SNCA SNCB SSBP1 SUCLA2 TAP1 TIMM50 TMEM126A TRAP1 TXNL1 UBA1 VWA8
Column: Table_4.xlsx-Mitochondrion-Unnamed_2; Table_4.xlsx-Matrix-Mitochondrion
Caption: Click here for additional data file

Genes (24): ACAN BGN CD47 CDH1 COL14A1 COL16A1 COL18A1 COL4A4 COL6A2 ECM2 FBLN1 HSPG2 ITGAM ITGB4 LAMA5 LAMB2 LUM MATN4 NCAN NPNT PXDN RECK THBS1 TNC
Column: Table_4.xlsx-ECM-Unnamed_2; Table_4.xlsx-Matrix-ECMO; Table_4.xlsx-Comparison-Unnamed_5
Caption: Click here for additional data file

Genes (99): AAK1 AARS1 ABCB6 ABCD3 ABCF2 ACSL3 ACTR1A AFG3L2 ARL3 ATL3 ATP13A1 ATP1A2 ATP2A2 BCKDK CAMK2B CCT5 CENPE CHD4 CHD5 CKMT1B COASY CSNK2A1 CTPS1 DDX42 DDX46 DDX5 DDX6 DNM1L DRG1 EEF2 EFL1 EIF5B EPHA2 EPRS1 FARSA GAK GNAI3 GNL1 GUCY1B1 HDGF HK1 HSPA4 ITPA ITPKB KIF2A MAPK3 MAST2 MCM7 MSH2 MYH11 MYO5A NAGK NAXE NT5C2 NUBP2 OLA1 PAICS PC PCCB PFKM PGK1 PRKAR1A PSMC2 PSMC4 PSMC6 PTPA RAB32 RAD50 RALB RECQL RHOG ROCK2 RRM1 SAR1A SEPTIN3 SEPTIN5 SEPTIN8 SEPTIN9 SMARCA5 SRP54 SRPRA SUCLA2 TAOK1 TAP1 TARS1 THRAP3 TOR1A TRAP1 TTLL12 TUBB6 UBA1 UBE2L3 UBE2L6 UBE2O VCP VPS4A VWA8 XRCC6 YES1
Column: Table_4.xlsx-Nucleotide_Binding-Unnamed_2; Table_4.xlsx-Matrix-Nucleotide_Binding
Caption: Click here for additional data file

Genes (28): ALYREF CPSF1 DCPS DDX46 DDX5 HNRNPA2B1 KHDRBS1 NUDT21 PDE12 PNN RBM10 RBM17 RBM39 RNMT SART1 SF1 SF3B4 SNRPE SNU13 SON SRRM1 SRSF1 SRSF10 SYNCRIP THRAP3 TRA2B U2AF1 U2AF2
Column: Table_4.xlsx-mRNA_processing-Unnamed_2; Table_4.xlsx-Matrix-mRNA_Expression; Table_4.xlsx-Comparison-Unnamed_9
Caption: Click here for additional data file

Genes (252): AAK1 AARS1 ABAT ABCB6 ABCD3 ABCF2 ABHD10 ABI1 ACADSB ACAN ACBD3 ACO2 ACSL3 ACTR1A ACYP2 AFG3L2 AIFM1 ALDH1L1 ALYREF ANXA1 ANXA2 ANXA6 ARFIP1 ARL3 ATL3 ATP13A1 ATP1A2 ATP2A2 ATP5F1D BCAT1 BCKDK BGN CADM3 CAMK2B CAPG CAPZA1 CAPZB CAT CCT5 CD47 CDH1 CENPE CHCHD6 CHD4 CHD5 CKMT1B CLIC1 CLTC CNOT12 COASY COL14A1 COL16A1 COL18A1 COL4A4 COL6A2 COX4I1 CPSF1 CS CSNK2A1 CTPS1 CTTN CYC1 CYCS DCPS DDX42 DDX46 DDX5 DDX6 DNAJA3 DNAJC5 DNM1L DRG1 ECM2 EEF1D EEF2 EFL1 EIF4G1 EIF4H EIF5B ELAC2 EPHA2 EPRS1 EPS15 EPS15L1 EPS8L2 EZR FARSA FBLN1 FKBP4 FLOT2 FMNL2 GAK GNAI3 GNL1 GOLPH3 GSTP1 GUCY1B1 HACD3 HDGF HDLBP HEBP2 HK1 HNRNPA2B1 HSPA4 HSPG2 IDH2 ITGAM ITGB4 ITPA ITPKB IVD KHDRBS1 KIF2A LAMA5 LAMB2 LRPPRC LUM LYPLA1 MACF1 MAPK3 MAST2 MATN4 MCM7 ME2 MMP2 MMUT MPC2 MRPL1 MRPS27 MRPS31 MRPS9 MSH2 MTCH2 MYG1 MYH11 MYO5A NAGK NAXE NCAN NDRG1 NDUFS1 NDUFS2 NDUFS5 NFKB1 NMT1 NNT NOP56 NPNT NT5C2 NUBP2 NUDT21 OGDH OLA1 PAICS PARP1 PC PCBP1 PCCB PDE12 PFKM PGK1 PNN PPL PPP3CA PRKAR1A PRXL2A PSMC2 PSMC4 PSMC6 PTPA PTPMT1 PXDN RAB32 RAD50 RALB RANBP1 RANBP2 RANGAP1 RBM10 RBM17 RBM39 RECK RECQL RHOG RNMT ROCK2 RRM1 SAR1A SART1 SCCPDH SDHC SEPTIN3 SEPTIN5 SEPTIN8 SEPTIN9 SERBP1 SF1 SF3B4 SH3GLB1 SIRT5 SLC25A3 SLC25A6 SMARCA5 SNCA SNCB SNRPE SNU13 SNX1 SON SPTBN1 SRP54 SRPRA SRRM1 SRSF1 SRSF10 SSBP1 SUCLA2 SYNCRIP TAOK1 TAP1 TARS1 TES THBS1 THRAP3 TIMM50 TJP1 TLN1 TMEM126A TMOD3 TNC TOR1A TRA2B TRAP1 TRIM25 TTLL12 TUBB6 TWF2 TXNL1 U2AF1 U2AF2 UBA1 UBE2L3 UBE2L6 UBE2O USO1 VAPA VCP VPS4A VWA8 XRCC6 YES1 ZC3HAV1
Column: Table_4.xlsx-Matrix-Unnamed_0; Table_4.xlsx-Matrix-Unnamed_2; Table_4.xlsx-Matrix-Unnamed_4; Table_4.xlsx-Matrix-Unnamed_6; Table_4.xlsx-Matrix-Unnamed_8; and 1 more
Caption: Click here for additional data file

Genes (301): A2M ACAN ACTN1 ADAM10 ADAM12 ADAM15 ADAM17 ADAM19 ADAM8 ADAM9 ADAMTS1 ADAMTS14 ADAMTS16 ADAMTS18 ADAMTS2 ADAMTS3 ADAMTS4 ADAMTS5 ADAMTS8 ADAMTS9 AGRN APP ASPN BCAN BGN BMP1 BMP10 BMP2 BMP4 BMP7 BSG CAPN1 CAPN10 CAPN11 CAPN12 CAPN13 CAPN14 CAPN15 CAPN2 CAPN3 CAPN5 CAPN6 CAPN7 CAPN8 CAPN9 CAPNS1 CAPNS2 CASK CASP3 CAST CD151 CD44 CD47 CDH1 CEACAM1 CEACAM6 CEACAM8 CMA1 COL10A1 COL11A1 COL11A2 COL12A1 COL13A1 COL14A1 COL15A1 COL16A1 COL17A1 COL18A1 COL19A1 COL1A1 COL1A2 COL20A1 COL21A1 COL22A1 COL23A1 COL24A1 COL25A1 COL26A1 COL27A1 COL28A1 COL2A1 COL3A1 COL4A1 COL4A2 COL4A3 COL4A4 COL4A5 COL4A6 COL5A1 COL5A2 COL5A3 COL6A1 COL6A2 COL6A3 COL6A5 COL6A6 COL7A1 COL8A1 COL8A2 COL9A1 COL9A2 COL9A3 COLGALT1 COLGALT2 COMP CRTAP CTRB1 CTRB2 CTSB CTSD CTSG CTSK CTSL CTSS CTSV DAG1 DCN DDR1 DDR2 DMD DMP1 DSPP DST EFEMP1 EFEMP2 ELANE ELN EMILIN1 EMILIN2 EMILIN3 F11R FBLN1 FBLN2 FBLN5 FBN1 FBN2 FBN3 FGA FGB FGF2 FGG FMOD FN1 FURIN GDF5 HAPLN1 HSPG2 HTRA1 IBSP ICAM1 ICAM2 ICAM3 ICAM4 ICAM5 ITGA1 ITGA10 ITGA11 ITGA2 ITGA2B ITGA3 ITGA4 ITGA5 ITGA6 ITGA7 ITGA8 ITGA9 ITGAD ITGAE ITGAL ITGAM ITGAV ITGAX ITGB1 ITGB2 ITGB3 ITGB4 ITGB5 ITGB6 ITGB7 ITGB8 JAM2 JAM3 KDR KLK2 KLK7 KLKB1 LAMA1 LAMA2 LAMA3 LAMA4 LAMA5 LAMB1 LAMB2 LAMB3 LAMC1 LAMC2 LAMC3 LOX LOXL1 LOXL2 LOXL3 LOXL4 LRP4 LTBP1 LTBP2 LTBP3 LTBP4 LUM MADCAM1 MATN1 MATN3 MATN4 MFAP1 MFAP2 MFAP3 MFAP4 MFAP5 MMP1 MMP10 MMP11 MMP12 MMP13 MMP14 MMP15 MMP16 MMP17 MMP19 MMP2 MMP20 MMP24 MMP25 MMP3 MMP7 MMP8 MMP9 MUSK NCAM1 NCAN NCSTN NID1 NID2 NRXN1 NTN4 OPTC P3H1 P3H2 P3H3 P4HA1 P4HA2 P4HA3 P4HB PCOLCE PCOLCE2 PDGFA PDGFB PECAM1 PHYKPL PLEC PLG PLOD1 PLOD2 PLOD3 PPIB PRKCA PRSS1 PRSS2 PSEN1 PTPRS PXDN SCUBE1 SCUBE3 SDC1 SDC2 SDC3 SDC4 SERPINE1 SERPINH1 SH3PXD2A SPARC SPOCK3 SPP1 TGFB1 TGFB2 TGFB3 THBS1 TIMP1 TIMP2 TLL1 TLL2 TMPRSS6 TNC TNN TNR TNXB TPSAB1 TRAPPC4 TTR VCAM1 VCAN VTN VWF
Column: Table_4.xlsx-Matrix-Unnamed_13
Caption: Click here for additional data file

Genes (49): ABI1 ANXA1 ANXA2 ARFIP1 CADM3 CAPG CAPZA1 CAPZB CDH1 CLIC1 CNOT12 CTTN DDX6 EEF1D EEF2 EIF4G1 EIF4H EPHA2 EPS15 EPS15L1 EPS8L2 EZR FBN2 FLOT2 FMNL2 HDLBP MACF1 NDRG1 NOP56 OLA1 PAICS PCBP1 PPL RANBP1 RANGAP1 SEPTIN9 SERBP1 SH3GLB1 SNX1 SPTBN1 TES TJP1 TLN1 TMOD3 TRIM25 TWF2 USO1 VAPA ZC3HAV1
Column: Table_4.xlsx-Comparison-Phosphoproteome_Comparison
Caption: Click here for additional data file

Genes (16): COPS6 EIF3M GADD45GIP1 HDAC2 IDI1 NCKAP1 NR3C1 NRCAM PARP1 PRPF38A PSMD8 RBM28 SEC23A SRP54 STAT1 XPO1
Column: Table_5.xlsx-Reactome_Data_Filter_p-val_0_05-Unnamed_7
Caption: Click here for additional data file

Genes (17): ABI1 ADPRS CAT DDX6 EIF3K ELAVL1 FUS KIF2A LMAN2 NBAS NR3C1 NRP1 PARP1 PSMD6 RPL12 SEC23A SPTB
Column: Table_5.xlsx-Reactome_Data_Filter_p-val_0_05-Unnamed_8
Caption: Click here for additional data file

Genes (19): ADRM1 CSTF3 EIF2S2 GGPS1 HSPB1 NCK1 NR3C1 OSBPL1A PSMD6 PSMD8 RPL12 RUVBL1 SEC24C SPTB SPTBN2 SRP54 U2AF2 VTA1 XPO1
Column: Table_5.xlsx-Reactome_Data_Filter_p-val_0_05-Unnamed_9
Caption: Click here for additional data file

Genes (12): COPS8 CSTF3 DENND4C EIF2S2 EIF3D EIF4G1 HSPB1 PSMD6 RPL12 RPL22L1 RUVBL1 SEC24C
Column: Table_5.xlsx-Reactome_Data_Filter_p-val_0_05-Unnamed_10
Caption: Click here for additional data file

Genes (13): ARFGAP1 CTSS EIF2S2 EIF3D EIF4G1 ELAVL1 FOXK1 MRPS9 PRCC RNPS1 RPS23 RUVBL1 SPTB
Column: Table_5.xlsx-Reactome_Data_Filter_p-val_0_05-Unnamed_11
Caption: Click here for additional data file

Genes (9): ARFGAP1 EIF3D EIF3M EIF4G1 RPL22L1 RPS23 SPTBN2 SRRT TIMP2
Column: Table_5.xlsx-Reactome_Data_Filter_p-val_0_05-Unnamed_12
Caption: Click here for additional data file

Genes (5): COPS6 EIF4G1 PGM3 PPWD1 SARS2
Column: Table_5.xlsx-Reactome_Data_Filter_p-val_0_05-Unnamed_13
Caption: Click here for additional data file

Genes (7): HSPB1 KARS1 NANS NCK1 RALGAPB RNPS1 RPS23
Column: Table_5.xlsx-Reactome_Data_Filter_p-val_0_05-Unnamed_14
Caption: Click here for additional data file

Genes (5): EIF3K HNRNPR KIF2A RAB2B RPS23
Column: Table_5.xlsx-Reactome_Data_Filter_p-val_0_05-Unnamed_15
Caption: Click here for additional data file

Genes (5): APOA2 ELAVL1 LMAN2 PSMD8 RPL22L1
Column: Table_5.xlsx-Reactome_Data_Filter_p-val_0_05-Unnamed_17
Caption: Click here for additional data file

Genes (5): COMMD6 EDC4 EIF3D RBM10 REPS2
Column: Table_5.xlsx-Reactome_Data_Filter_p-val_0_05-Unnamed_18
Caption: Click here for additional data file

Genes (5): EIF4G1 PSMD6 RAB9A SAA2 SPTB
Column: Table_5.xlsx-Reactome_Data_Filter_p-val_0_05-Unnamed_19
Caption: Click here for additional data file

Genes (5): ARFGAP1 ARFIP2 RAB9A RPS23 XPO1
Column: Table_5.xlsx-Reactome_Data_Filter_p-val_0_05-Unnamed_20
Caption: Click here for additional data file

Genes (26): BYSL CSTF3 DDX6 EDC4 EIF4G1 ELAVL1 FUS HNRNPR HSPB1 PPIL3 PPWD1 PRCC PRPF38A PSMD6 PSMD8 RBM10 RBM28 RNPS1 RPL12 RPL22L1 RPS23 SRRT TEX10 TRMT11 U2AF2 XPO1
Column: Table_5.xlsx-Hits_and_Pathway-R-HSA-8953854
Caption: Click here for additional data file

Genes (12): CSTF3 ELAVL1 FUS HNRNPR PPIL3 PPWD1 PRCC PRPF38A RBM10 RNPS1 SRRT U2AF2
Column: Table_5.xlsx-Hits_and_Pathway-R-HSA-72163; Table_5.xlsx-Hits_and_Pathway-R-HSA-72172; Table_5.xlsx-Hits_and_Pathway-R-HSA-72203
Caption: Click here for additional data file

Genes (6): CTSS KIF2A OSBPL1A SEC23A SEC24C SPTBN2
Column: Table_5.xlsx-Hits_and_Pathway-R-HSA-2132295
Caption: Click here for additional data file

Genes (6): EIF2S2 EIF3D EIF3K EIF3M EIF4G1 RPS23
Column: Table_5.xlsx-Hits_and_Pathway-R-HSA-72649; Table_5.xlsx-Hits_and_Pathway-R-HSA-72702; Table_5.xlsx-Hits_and_Pathway-R-HSA-72662
Caption: Click here for additional data file

Genes (6): EIF4G1 ELAVL1 HSPB1 PSMD6 PSMD8 XPO1
Column: Table_5.xlsx-Hits_and_Pathway-R-HSA-450531
Caption: Click here for additional data file

Genes (26): APOA2 ARFGAP1 B4GALT5 COMMD6 DCUN1D1 FOXK1 HDAC2 KARS1 MRPS9 NANS NR3C1 OTUB1 PARP1 PGM3 PSMD6 PSMD8 RAB2B RPL12 RUVBL1 SARS2 SEC23A SPTB SRP54 STAM2 TIMP2 UBA6
Column: Table_5.xlsx-Hits_and_Pathway-R-HSA-392499
Caption: Click here for additional data file

Genes (22): APOL1 ARFGAP1 ARFIP2 COPS6 COPS8 CUX1 DENND4C KIF2A LMAN2 NBAS RAB5A RAB9A RALGAPB REPS2 SAA2 SEC23A SEC24C SPTB SPTBN2 STAM2 TBC1D10B VTA1
Column: Table_5.xlsx-Hits_and_Pathway-R-HSA-5653656
Caption: Click here for additional data file

Genes (20): ARFGAP1 ARFIP2 COPS6 COPS8 CUX1 DENND4C KIF2A LMAN2 NBAS RAB5A RAB9A RALGAPB REPS2 SEC23A SEC24C SPTB SPTBN2 STAM2 TBC1D10B VTA1
Column: Table_5.xlsx-Hits_and_Pathway-R-HSA-199991
Caption: Click here for additional data file

Genes (13): EIF2S2 EIF3D EIF3K EIF3M EIF4G1 GADD45GIP1 KARS1 MRPS9 RPL12 RPL22L1 RPS23 SARS2 SRP54
Column: Table_5.xlsx-Hits_and_Pathway-R-HSA-72766
Caption: Click here for additional data file

Genes (9): EIF4G1 NCK1 NRP1 PSMD6 PSMD8 RNPS1 RPL12 RPL22L1 RPS23
Column: Table_5.xlsx-Hits_and_Pathway-R-HSA-376176
Caption: Click here for additional data file

Genes (8): EIF2S2 EIF3D EIF3K EIF3M EIF4G1 RPL12 RPL22L1 RPS23
Column: Table_5.xlsx-Hits_and_Pathway-R-HSA-72706; Table_5.xlsx-Hits_and_Pathway-R-HSA-156827; Table_5.xlsx-Hits_and_Pathway-R-HSA-72737; Table_5.xlsx-Hits_and_Pathway-R-HSA-72613
Caption: Click here for additional data file

Genes (6): ARFGAP1 LMAN2 SEC23A SEC24C SPTB SPTBN2
Column: Table_5.xlsx-Hits_and_Pathway-R-HSA-199977
Caption: Click here for additional data file

Genes (6): EIF3D EIF3K EIF3M RPL12 RPL22L1 RPS23
Column: Table_5.xlsx-Hits_and_Pathway-R-HSA-72689
Caption: Click here for additional data file

Genes (5): EIF2S2 EIF3D EIF3K EIF3M RPS23
Column: Table_5.xlsx-Hits_and_Pathway-R-HSA-72695
Caption: Click here for additional data file

Genes (5): ADRM1 FOXK1 PSMD6 PSMD8 RUVBL1
Column: Table_5.xlsx-Hits_and_Pathway-R-HSA-5689603
Caption: Click here for additional data file

Genes (82): ABI1 ADPRS ADRM1 APOA2 APOL1 ARFGAP1 ARFIP2 B4GALT5 BYSL CAT COMMD6 COPS6 COPS8 CSTF3 CTSS CUX1 DCUN1D1 DDX6 DENND4C EDC4 EIF2S2 EIF3D EIF3K EIF3M EIF4G1 ELAVL1 FOXK1 FUS GADD45GIP1 GGPS1 HDAC2 HNRNPR IDI1 KARS1 KIF2A LMAN2 MRPS9 NANS NBAS NCK1 NCKAP1 NR3C1 NRCAM NRP1 OSBPL1A OTUB1 PARP1 PGM3 PPIL3 PPWD1 PRCC PRPF38A PSMD6 PSMD8 RAB2B RAB5A RAB9A RALGAPB RBM10 RBM28 REPS2 RNPS1 RPL12 RPL22L1 RPS23 RUVBL1 SAA2 SARS2 SEC23A SEC24C SPTBN2 SRP54 STAM2 STAT1 TBC1D10B TEX10 TIMP2 TRMT11 U2AF2 UBA6 VTA1 XPO1
Column: Table_5.xlsx-Comparison_Protein-Unnamed_0; Table_5.xlsx-Comparison_Protein-Unnamed_5; Table_5.xlsx-Comparison_Protein-Unnamed_10
Caption: Click here for additional data file

Genes (32): ACTB ALB ALDH2 ANXA1 ANXA2 ANXA5 ATP5F1B EEF1A1 ENO1 GAPDH GSN GSTP1 H4C9 HBB HNRNPU HSP90AA1 HSPA5 HSPA8 HSPB1 KRT1 LMNA PGK1 PKM PLEC PRDX2 PRDX6 RPS27A TF TPI1 TUBB UBA1 VIM
Column: Table_5.xlsx-Comparison_Protein-Unnamed_7
Caption: Click here for additional data file

Genes (24): ANP32E ARMCX2 BCAT1 COL16A1 CUX1 DCUN1D1 EIF2S2 EIF4G1 FMNL2 HBQ1 HDGFL2 ITGAM LCP2 NBAS NDUFS1 PSMD8 RRM1 SEC23A SEC24C SFRP2 SPTBN2 STAM2 SYNGR1 VWA8
Column: Table_5.xlsx-Comparison_Protein-Unnamed_12
Caption: Click here for additional data file

Paper: PMC7482667
